Paper: PMC2553797
Gene lists read by software from the paper's tables and supplementary files (Rummagene). Names were converted to human gene symbols, whatever the organism studied; row order is not kept.

Column: 1476-4598-7-70-S3.xls-Ark1-Gene_Symbol
Caption: are deregulated by enzymatic HDACi treatment than by individual class I HDAC depletion (Fig. **3**)  Additional file 3Additional file C: Supplemental Table B: Transcriptional overlap between conditions. The overlapping proportion of genes regulated by one or more HDACi treatments and by one or more class I HDAC depletion, by at least 2-fold. Thus, these genes respond identically to both types of HDAC inhibition  Click here for file
Genes (85): ALDH1A3 ANKFN1 ARG2 ASB9 ASS1 ATP10D B3GALNT1 B3GNT5 BACE1 CCNA2 CCND1 CD302 CDKN2B CEP135 CGA CLU CMPK1 CPM CREM CYP2R1 DDIT4L DPH6 DUSP2 ELL2 FAM217B FAT4 FITM2 FKBP1B FOXQ1 FST FYCO1 GBP1 GLIPR1 GLP2R GPR137C HOXA2 HPGD HSF2BP IFIT1 ITPRID2 JPH1 KDELR3 KYNU LAMA4 LRBA MALL MAN1A1 MEOX1 MPC1 MYB MYO6 NEU1 NR4A1 NRCAM PDCL3 PDK4 PDSS2 PIGN PLAAT3 PLEKHH1 PNMA2 PTGS2 R3HDM2 RABGGTA RCC1 RMI2 SCARA3 SCD5 SERPINI1 SIPA1L2 SLAIN1 SLC17A5 SNX8 SPINK13 STMN3 STX3 SUSD1 TCN1 TMEM107 TMEM45A TPP1 TRIM36 ZDHHC23 ZMYND8 ZNF532

Column: 1476-4598-7-70-S2.xls-Ark1-Gene_Symbol
Caption: the literature, certain genes have been identified whose expression is affected by HDACi treatment [**2**]  Additional file 2Additional file B: Supplemental Table A: Complete gene lists at ≥ 2-fold changes. Complete gene lists of significantly altered genes (5%) in all five conditions: HDAC 1, 2 or 3 KD, VPA or belinostat treatments, at 2-fold changes or more  Click here for file
Genes (2405): AAAS AAMDC ABAT ABCA1 ABCA5 ABCC5 ABCG1 ABCG2 ABHD10 ABHD14A ABHD2 ABHD5 ABITRAM ABLIM3 ACAA1 ACAD11 ACADSB ACAT2 ACBD5 ACKR3 ACOT13 ACOT8 ACOX3 ACSL4 ACTA2 ACTR5 ACTRT3 ACVR2B ADAM19 ADAMTS1 ADAMTS3 ADCY7 ADGRE2 ADGRL1 ADGRL2 ADGRV1 ADH5 ADI1 ADM ADRA2A ADRB2 AFDN AGMAT AGTPBP1 AGTR1 AHCY AHNAK AHR AHRR AHSA1 AIF1L AIG1 AJUBA AK1 AK2 AK9 AKAP12 AKR1B1 AKR1B10 AKR1C2 AKT3 ALDH1A2 ALDH1A3 ALDH3A1 ALDH3B1 ALDH4A1 ALDH5A1 ALDH6A1 ALG13 ALG14 ALG6 ALKBH6 ALS2 AMIGO2 AMN1 AMOTL1 AMOTL2 ANAPC1 ANG ANGPTL4 ANK3 ANKFN1 ANKLE1 ANKLE2 ANKRD1 ANKRD13A ANKRD18A ANKRD29 ANKRD55 ANKS6 ANO10 ANO3 ANO4 ANOS1 ANP32B ANP32E ANXA1 ANXA10 ANXA3 AOX1 AP1AR AP1M2 AP1S3 AP3M1 AP3S1 APH1B APLP1 APLP2 APOBEC3B AQP1 AQP3 ARAP3 ARB2A ARF3 ARFGAP2 ARFGEF3 ARFIP1 ARG2 ARHGAP1 ARHGAP11A ARHGAP18 ARHGAP19 ARHGAP26 ARHGAP28 ARHGAP29 ARHGAP42 ARHGDIB ARHGEF10 ARHGEF26 ARHGEF39 ARL14 ARL2BP ARL4C ARL6 ARMC6 ARMC9 ARMCX3 ARMCX4 ARMH3 ARPC4 ARRB1 ARRDC3 ARRDC4 ASAH1 ASAH2 ASB13 ASB9 ASF1B ASMTL ASPHD2 ASPSCR1 ASRGL1 ASS1 ASTN2 ASXL1 ATE1 ATF7IP2 ATG4A ATOSA ATOSB ATOX1 ATP10D ATP13A3 ATP2B4 ATP2C1 ATP5MC3 ATP5MG ATP6V0B ATP6V0E1 ATP6V1D ATP6V1E1 ATP6V1G1 ATP7A ATP8B1 ATP8B3 ATP9A ATRN ATXN10 AUNIP AURKA AURKB AVEN AXIN2 B3GALNT1 B3GALT6 B3GNT2 B3GNT5 B4GALT4 BABAM2 BACE1 BAG1 BAG2 BAMBI BANF1 BBOF1 BBS10 BBS12 BBS2 BBS7 BBS9 BCAP29 BCAS4 BCAT1 BCL7B BCL7C BEND3 BEX2 BHLHE40 BHLHE41 BIK BIRC3 BIRC5 BLM BLTP3A BLVRB BMAL2 BMERB1 BMF BMP2 BMP2K BMP6 BMP8B BNC2 BNIP3L BORA BORCS7 BRD1 BRF2 BRMS1L BTBD1 BTBD10 BTBD6 BTD BTG1 BTN3A2 BUD13 C11orf71 C12orf43 C12orf57 C12orf60 C14orf132 C17orf58 C19orf25 C1QL1 C1orf115 C1orf174 C1orf21 C1orf52 C1orf56 C21orf91 C4BPB C4orf33 C5 C6orf120 C9orf40 C9orf72 CA12 CA13 CA2 CABLES2 CABP7 CACHD1 CACNA1G CAD CALCOCO1 CALCOCO2 CALHM6 CALM1 CALM3 CAMK2D CAMK2N1 CAMK4 CAMKK1 CAMKK2 CAMTA1 CAP2 CAPN2 CARD6 CARNMT1 CARS2 CASC3 CASD1 CASP4 CASP9 CAV2 CAVIN2 CAVIN3 CBR3 CBR4 CBX1 CBY1 CCDC126 CCDC137 CCDC15 CCDC28A CCDC3 CCDC32 CCDC43 CCDC50 CCDC68 CCDC85A CCDC92 CCK CCL2 CCL20 CCM2L CCN1 CCN2 CCNA1 CCNA2 CCNB1 CCNB2 CCND1 CCND2 CCNE1 CCNG1 CCNYL1 CCPG1 CD164 CD276 CD302 CD47 CD55 CD59 CDA CDC14B CDC25A CDC37L1 CDC42EP1 CDC50A CDCA3 CDCA5 CDCA7 CDCA8 CDCP1 CDH1 CDIN1 CDIPT CDK14 CDK18 CDK19 CDK2 CDK2AP1 CDK3 CDK5 CDK6 CDK8 CDKN1A CDKN2AIP CDKN2B CDON CDS1 CEBPD CELF2 CELF4 CENPH CENPO CENPV CENPW CEP104 CEP112 CEP126 CEP135 CEP19 CEP290 CEP41 CEP83 CERS2 CERS6 CETN2 CFAP263 CFAP300 CFAP36 CFAP68 CFAP91 CFD CFLAR CGA CGN CGNL1 CHCHD7 CHD3 CHML CHMP1B CHMP2B CHMP5 CHPT1 CHST11 CHST2 CHST3 CHST7 CHSY1 CIAO2A CIRBP CITED2 CIZ1 CKAP2L CLDN1 CLDN11 CLDN23 CLEC16A CLGN CLIC2 CLIC4 CLK4 CLMP CLN6 CLNS1A CLPB CLU CLYBL CMPK1 CMTM6 CMTM8 CNN1 CNRIP1 CNTNAP1 COA7 COL16A1 COL18A1 COL3A1 COL4A4 COL4A6 COL6A1 COMMD10 COMMD6 COMMD8 COQ10B COQ7 CORO1C COX5A COX7B2 CPA4 CPE CPM CPNE2 CRADD CRAT CRB1 CREB3 CREB3L1 CREB3L2 CREB3L4 CREB5 CREBL2 CREG1 CREM CRIM1 CRIPT CRISPLD2 CRLF1 CRLF3 CRTAP CRTC3 CRYAB CSGALNACT1 CSNK2A2 CSPG5 CSRP2 CSTF1 CSTF2T CTBS CTH CTNNBIP1 CTPS1 CTSH CTSV CTTN CXCL1 CXCL8 CXCR4 CYB5A CYB5B CYB5D2 CYB5R4 CYBRD1 CYFIP2 CYLD CYP1A1 CYP1B1 CYP20A1 CYP24A1 CYP26B1 CYP27C1 CYP2R1 CYP2U1 CYSTM1 CYTH1 DAAM1 DAB2 DACT3 DAZAP2 DCAF10 DCAF12 DCBLD1 DCBLD2 DCLK1 DCPS DCTD DDA1 DDAH1 DDHD2 DDI2 DDIT4 DDIT4L DDRGK1 DDX17 DDX52 DDX54 DDX56 DEAF1 DECR1 DELE1 DENND2C DENND4A DENND5A DENND6A DEPDC1 DEPDC7 DEPTOR DESI2 DET1 DGAT1 DGAT2 DGKA DGKQ DHRS1 DHRS2 DHRS7B DHTKD1 DIAPH2 DICER1 DIDO1 DIO2 DIP2B DIPK1B DIS3L DISP1 DISP2 DIXDC1 DKC1 DKK1 DKK3 DLG5 DLX1 DLX2 DLX4 DMXL2 DNAAF3 DNAAF4 DNAAF5 DNAJB12 DNAJB9 DNAJC1 DNAJC12 DNAJC2 DNAJC3 DNAJC6 DNAJC7 DNASE1L1 DNER DNLZ DNM1 DNM1L DNM3 DNMBP DNMT3A DNPH1 DOCK10 DOCK4 DPH6 DPP7 DPY19L2 DRC8 DSC2 DSC3 DSP DST DTL DTX3L DTX4 DUS3L DUSP10 DUSP2 DUSP4 DUSP6 DUSP9 DYNC2LI1 DYNLT3 DZIP3 E2F5 EAF2 ECI1 ECPAS ECSIT EDEM1 EDEM2 EDN1 EEA1 EEF2K EFHC1 EFHD1 EFNA1 EFNA3 EGFR EGR1 EID3 EIF2S2 EIF4A2 EIF4E3 EIF4EBP2 EIF4G1 ELF3 ELFN2 ELL2 ELOVL2 ELOVL4 ELOVL7 EMG1 EML1 EML2 EMP3 EMSY ENC1 ENDOD1 ENO2 ENPP1 ENTPD4 ENTR1 ENY2 EOGT EOLA1 EPAS1 EPB41 EPB41L4B EPB41L5 EPC1 EPC2 EPCAM EPDR1 EPHA2 EPHA3 EPHA5 EPS15 EPS8 EPS8L2 ERBB3 ERBB4 ERCC6 ERF ERGIC2 ERLIN2 ERMP1 ESPL1 ESRP2 ESS2 ETFDH ETHE1 ETNK1 ETNPPL ETS2 ETV6 EVI5 EVI5L EWSR1 EXOC5 EXPH5 EXT2 F11R F2R F2RL1 F3 FAAP24 FADS3 FAIM FAM167A FAM171A1 FAM171B FAM177A1 FAM184A FAM216A FAM217B FAM219B FAM221A FAM222B FAM234A FAM234B FAM3C FAM43A FAM76B FAM81A FAM8A1 FAP FAR2 FASTKD4 FAT4 FBN1 FBXL13 FBXL16 FBXL17 FBXL2 FBXL20 FBXO2 FBXO21 FBXO25 FBXO31 FBXO32 FBXO4 FDX1 FERMT1 FERRY3 FGD4 FGD6 FGF18 FGFR1 FGFR1OP2 FGFR3 FGFR4 FHL1 FIG4 FITM2 FJX1 FKBP1B FKBP7 FLOT2 FLRT2 FLRT3 FMC1 FMNL1 FNBP1 FNDC3A FNDC3B FNTB FOLR1 FOXD1 FOXF2 FOXM1 FOXO1 FOXQ1 FOXS1 FPGS FRA10AC1 FRS2 FRY FST FSTL4 FTH1 FUCA1 FUCA2 FUS FXN FYCO1 FYN FZD1 FZD2 FZD6 FZD7 G6PD GABARAPL1 GABBR1 GABRE GADD45GIP1 GAL GALNT3 GALT GAMT GAP43 GAREM1 GAS1 GATA3 GATM GBE1 GBP1 GBP3 GCA GCH1 GCHFR GCNA GCNT2 GDA GDAP1 GDE1 GDF15 GDI1 GDPD1 GDPD5 GEM GEMIN4 GEMIN5 GEMIN8 GET1 GFER GFM2 GFPT2 GGCX GGH GID4 GINS3 GJA3 GK GKAP1 GLCE GLDC GLIPR1 GLIPR2 GLMP GLP2R GLRB GLRX GLS GLT8D2 GM2A GMDS GMFB GMPR GNA11 GNAL GNAQ GNAS GNAZ GNB4 GNE GNG2 GNG4 GNG5 GNL3L GOLGA7 GOLIM4 GOLPH3L GOLT1B GOPC GPAM GPAT3 GPATCH2 GPATCH4 GPC5 GPM6B GPNMB GPR107 GPR137B GPR137C GPR153 GPR155 GPR160 GPR161 GPR180 GPR4 GPRC5A GPRC5B GRB14 GREM1 GRHL1 GRK6 GRTP1 GRWD1 GSR GSTA4 GSTM4 GTF2IRD2 GTF3C6 GTSE1 GUK1 GXYLT2 H1-0 H1-2 H2AC11 H2AC8 H2AJ H2BC12 H2BC5 H2BC9 H3C10 H4C8 HABP4 HACD1 HAPLN3 HAUS1 HBA2 HBEGF HBP1 HCCS HCFC1R1 HDAC1 HDAC2 HDAC3 HDAC7 HDAC8 HDDC2 HDDC3 HDGF HDHD5 HDLBP HECA HECTD2 HERC2 HERC5 HERPUD2 HES2 HES4 HES6 HEY1 HGH1 HGSNAT HINT3 HIP1 HIPK3 HK1 HLA-DMB HLCS HLTF HMGA2 HMGCLL1 HMGN2 HMGN5 HMOX1 HNMT HNRNPA3 HNRNPC HOOK1 HORMAD1 HOXA1 HOXA10 HOXA2 HOXC13 HOXD8 HPCAL4 HPDL HPGD HPSE HRCT1 HS3ST3B1 HS6ST2 HSBP1 HSF2BP HSPA12A HSPA14 HSPA2 HSPB1 HSPB8 HTRA1 HTRA2 HTRA3 HYCC1 HYLS1 IBTK ICAM3 ID1 ID2 IDS IFI16 IFI27L1 IFI44 IFI44L IFIH1 IFIT1 IFIT2 IFIT3 IFITM1 IFITM2 IFITM3 IFNAR1 IFRD2 IFT22 IFT27 IFT43 IFT57 IFT80 IFT88 IFTAP IGF2BP1 IGFBP2 IGFBP3 IGFBP5 IGFBP7 IGSF10 IKBKG IL11 IL11RA IL17RD IL18 IL1R1 IL7R ILF3 IMMP1L IMPA2 INF2 ING3 INPP4B INPP5F INSIG1 INSIG2 INSR INTS14 IPO4 IPO8 IRAK1 IRAK1BP1 IREB2 IRX3 ISCA1 ISCA2 ITFG2 ITGA2 ITGA4 ITGA6 ITGA7 ITGB1 ITGB8 ITM2C ITPR1 ITPR2 ITPRID2 ITPRIP JADE2 JADE3 JAG1 JAG2 JARID2 JDP2 JMY JPH1 JPH3 JUN KANSL2 KAT2A KAT2B KAT6B KAT7 KBTBD6 KBTBD8 KCNAB2 KCNG1 KCNMB4 KCNN4 KCNS3 KCTD12 KCTD15 KDELR3 KDM1B KDM3B KDM4A KDM5B KDM7A KEAP1 KHDRBS3 KHK KIAA0319 KIAA1217 KIF1B KIF20A KIF26A KIF2A KIF2C KIF3A KIF5C KIFAP3 KIFC2 KIRREL1 KISS1R KITLG KLHDC9 KLHL1 KLHL24 KLHL29 KLHL3 KLHL8 KLRC3 KMT5B KPTN KRCC1 KREMEN1 KRT14 KRT18 KRT19 KRT80 KRTAP4-7 KYNU LACC1 LACTB2 LAMA1 LAMA4 LAMB3 LAMC1 LAMP2 LANCL2 LARP1B LARP6 LCLAT1 LDAH LDLR LDLRAD3 LGR4 LGR5 LHFPL2 LHX2 LIFR LIG1 LIG3 LIMA1 LINGO2 LIPA LLGL2 LMBR1L LMCD1 LMLN LMNB1 LMO1 LMO7 LNPEP LONRF3 LOX LOXL1 LPAR5 LPCAT2 LPCAT3 LPP LRBA LRFN4 LRP11 LRP8 LRRC1 LRRC15 LRRC23 LRRC49 LRRC58 LRRC8B LRRIQ3 LRRK1 LTA4H LTBP1 LTBP2 LTBR LURAP1L LY6K LY75 LYPD1 LYPD6 LYPLAL1 LYRM7 LYSMD2 LYST LZTFL1 MACROD1 MAFB MAK16 MAL2 MALL MALSU1 MAMDC2 MAN1A1 MAN2B1 MANEAL MAOA MAOB MAP1A MAP1LC3B MAP2 MAP3K1 MAP3K3 MAP3K4 MAP3K5 MAP3K6 MAP4K3 MAP7 MAP7D2 MAPK8IP1 MAPKAPK5 MAPRE2 MAPT MARCKS MARK4 MARVELD1 MARVELD2 MATCAP2 MATN3 MBNL1 MBNL2 MCAM MCM9 MCOLN1 MCOLN3 MCRS1 MDH1 MED14 MED16 MED24 MEF2B MEF2C MEF2D MEGF6 MEGF9 MEIS1 MEOX1 MEPCE MET METRN METTL16 METTL25 MEX3C MEX3D MFAP3 MFAP3L MFAP5 MFGE8 MGLL MGST2 MGST3 MIB1 MIB2 MICAL2 MICB MICU1 MIGA1 MIMS2 MINDY1 MINDY3 MINPP1 MISP MKI67 MKNK1 MKNK2 MKRN1 MLEC MLF1 MLKL MLLT11 MLLT3 MLST8 MMD MMP2 MMUT MOB1A MOB3A MOB3B MORC4 MORN2 MORN4 MOSPD1 MOV10 MPC1 MPC2 MPDU1 MPHOSPH9 MPP1 MPP7 MPPE1 MPV17 MRAS MRGPRF MRPL11 MRPL17 MRPL27 MRPL36 MRPL4 MRPL41 MRPL49 MRPL54 MRPL9 MRPS12 MRPS18A MRPS2 MRPS34 MRPS35 MRPS7 MRS2 MRTO4 MSH5 MSI2 MSL1 MSL3 MSLN MSRA MSX2 MT1F MT1G MT1X MTARC1 MTBP MTFR2 MTHFD1L MTHFS MTMR11 MTMR6 MTMR9 MTRF1 MTSS1 MTUS2 MUC1 MVP MXI1 MXRA7 MYB MYBL1 MYC MYD88 MYH10 MYL9 MYNN MYO10 MYO19 MYO1B MYO1C MYO1G MYO5A MYO5B MYO6 MYOF MYRF N4BP2 NAA50 NAGK NAIF1 NAIP NANOS1 NAP1L1 NAP1L5 NAPEPLD NASP NAV3 NBEA NCAPH NCF2 NDC80 NDFIP2 NDNF NDRG1 NDRG3 NDUFA6 NDUFAF3 NEBL NEDD1 NEDD4 NEFH NEGR1 NEK2 NEK7 NEK9 NELL2 NENF NEO1 NEU1 NEXN NFATC3 NFE2L3 NFIB NFIL3 NFKB1 NFKBIZ NFYC NHS NHSL1 NIBAN1 NICN1 NID1 NIPAL2 NIPAL3 NIPSNAP2 NIPSNAP3A NIT1 NKIRAS1 NLE1 NLRC5 NME4 NME6 NME7 NMI NMRK1 NMT2 NNMT NOC4L NOL3 NOSTRIN NOTCH3 NPAS2 NPC1 NPC2 NPHP1 NPL NPNT NR0B1 NR2F1 NR3C2 NR4A1 NR4A2 NRAS NRCAM NRDE2 NREP NRF1 NRG1 NRG4 NRGN NRIP1 NRP1 NSG1 NSMAF NSMF NSUN4 NT5C NT5DC1 NT5E NTAN1 NTN4 NUB1 NUBP1 NUCB2 NUCLEOLIN NUDT12 NUDT21 NUDT6 NUP160 NUP188 NUP58 NUP62 NUP62CL NXN OAS1 OASL OBSL1 OCIAD2 ODF2 OGDHL OGFRL1 OIP5 OLFM1 OLR1 OMA1 ONECUT2 OPA1 OPN3 OPTN ORAI3 ORMDL2 OSBPL7 OSGEPL1 OSMR OSTF1 OTULINL P2RX5 P3H2 P4HA2 PACC1 PACSIN2 PAG1 PAK1 PALMD PANK1 PAPPA PAPSS2 PAQR5 PAQR8 PARD6G PARVA PARVB PATZ1 PBDC1 PBLD PBRM1 PBXIP1 PCBD1 PCBD2 PCBP2 PCDH7 PCLO PCNT PCNX4 PCOLCE2 PCSK1 PCSK6 PCSK9 PCYOX1 PCYOX1L PDAP1 PDCD2L PDCD4 PDE1A PDE4B PDE5A PDE6D PDE7B PDGFD PDIK1L PDK2 PDK3 PDK4 PDLIM2 PDLIM3 PDLIM5 PDLIM7 PDP1 PDSS1 PDSS2 PEF1 PELO PEMT PER2 PEX1 PEX13 PEX2 PFAS PFKFB4 PFN1 PGAM5 PGAP1 PGBD5 PGCKA1 PGGT1B PGM2L1 PGM3 PGPEP1 PHETA2 PHF11 PHF14 PHF19 PHTF1 PI4K2A PICALM PID1 PIERCE1 PIF1 PIGF PIGM PIGN PIK3CB PIK3CD PIK3R3 PIMREG PINK1 PIP4K2C PITX1 PKIA PKIB PKIG PKN3 PKP2 PKP3 PLA2G12A PLAAT3 PLAC1 PLAG1 PLAGL2 PLAT PLCL1 PLCXD3 PLD1 PLEKHA3 PLEKHH1 PLEKHH2 PLGRKT PLIN2 PLK1 PLK2 PLK4 PLLP PLOD1 PLPP3 PLPP6 PLPPR4 PLS1 PLSCR4 PLXNA2 PLXNB1 PLXND1 PM20D2 PMEPA1 PMF1 PMP22 PNKD PNMA2 PNMA6A POC1B POGLUT1 POLD4 POLDIP3 POLE4 POLI POLR3B POLR3G POLR3GL POMGNT2 POP7 PPAN PPARA PPIA PPIC PPIF PPIP5K1 PPIP5K2 PPL PPM1B PPM1E PPM1J PPP1R10 PPP1R14B PPP1R14C PPP1R18 PPP1R21 PPP1R3C PPP1R7 PPP1R9A PPP2CA PPP2R2B PPP2R2C PPP2R3A PPP3CB PPRC1 PQBP1 PRADC1 PRAF2 PRAME PRCP PRDM1 PRDM11 PRDX3 PRELID3A PREP PREX1 PRKACA PRKAR1A PRKAR2B PRKCA PRKCB PRKCH PRMT1 PROC PRPF3 PRPF39 PRR16 PRR3 PRRC2B PRRG4 PRRT3 PRRX1 PRSS23 PRSS3 PRXL2A PSCA PSD3 PSENEN PSMB10 PSMB5 PSMB6 PSMB8 PSMB9 PSRC1 PSTK PTAR1 PTCD2 PTGER4 PTGFRN PTGS1 PTGS2 PTHLH PTK2 PTP4A1 PTPN2 PTPN9 PTPRE PTPRO PTPRR PTTG1IP PUF60 PUS7 PVR QDPR QTMAN QTRT1 R3HDM2 RAB11FIP1 RAB13 RAB22A RAB26 RAB28 RAB29 RAB30 RAB38 RAB3B RAB3GAP1 RAB3IP RAB5C RAB6B RAB8B RABEP2 RABEPK RABGAP1L RABGGTA RABL6 RAC1 RAC2 RAC3 RAD51AP1 RAD51B RADX RAET1E RAF1 RAI1 RALGPS1 RALGPS2 RANBP1 RANGRF RAP1GAP RAP2A RASA3 RASA4 RASGRP1 RASGRP2 RASIP1 RAVER1 RBKS RBM14 RBM24 RBM4B RBM7 RBP7 RBPJ RBX1 RCBTB1 RCC2 RCN1 RDH10 RDM1 RECK REEP1 REEP6 RELL1 RELL2 REPS2 RERG RETREG1 RETSAT RFESD RFFL RFLNB RFX7 RGL1 RGS17 RGS2 RHBDF1 RHEBL1 RHOF RHOG RHOQ RHOU RIGI RIMKLA RIMKLB RIMS3 RIN2 RIOX2 RMC1 RMI2 RMND5A RNASE4 RNASEH2C RNASEL RNASET2 RND3 RNF11 RNF130 RNF135 RNF141 RNF144B RNF149 RNF157 RNF166 RNF207 RNF212 RNF213 RNF44 RNF6 RNFT2 RNH1 RO60 ROGDI RPA3 RPGRIP1L RPIA RPL10 RPL22L1 RPP40 RPS27L RPS6KA3 RPS6KA4 RRAGC RRAGD RRAS RRP12 RRP1B RSPO3 RSU1 RTEL1 RTN2 RTTN RUBCN RUNDC3B RUNX2 RUNX3 RXYLT1 S100A10 S100A14 S100A16 S100A2 S100A3 S100P S1PR3 SACK1H SAMD4A SAMD5 SAMD9 SAPCD2 SAT1 SAYSD1 SBK1 SC5D SCARA3 SCD SCD5 SCFD1 SCG2 SCIN SCLT1 SCML1 SCML2 SCN1A SCN9A SCOC SCPEP1 SCRN3 SDC1 SDC4 SDF2L1 SDHAF3 SEC22C SEC24A SEC61A2 SEH1L SEL1L SELENOP SEMA3A SEMA3C SEMA3F SEMA4F SEPHS1 SEPHS2 SERF2 SERINC2 SERINC3 SERP1 SERPINB5 SERPINB9 SERPINE1 SERPINE2 SERPINH1 SERPINI1 SETD7 SETMAR SEZ6L2 SF3A2 SF3A3 SFN SFR1 SFXN1 SFXN2 SFXN4 SGF29 SGMS2 SGPL1 SGSH SGTB SH2B2 SH2D4A SH2D5 SH3BGRL2 SH3GL2 SH3GL3 SHANK3 SHISAL1 SHLD2 SHROOM2 SIAE SIAH1 SIM2 SIPA1L2 SIRT2 SKA3 SKAP2 SKP2 SLAIN1 SLAIN2 SLC11A2 SLC12A6 SLC12A7 SLC12A8 SLC16A1 SLC16A14 SLC16A6 SLC17A5 SLC17A7 SLC19A1 SLC1A1 SLC22A23 SLC22A3 SLC22A4 SLC25A12 SLC25A24 SLC25A27 SLC27A2 SLC2A1 SLC2A12 SLC2A13 SLC2A3 SLC31A2 SLC35B3 SLC35B4 SLC35D1 SLC35D2 SLC35G1 SLC38A5 SLC39A10 SLC39A6 SLC39A8 SLC40A1 SLC47A1 SLC4A8 SLC5A6 SLC66A3 SLC67A1 SLC6A6 SLC75A1 SLC7A2 SLC8B1 SLCO1C1 SLF1 SLIT2 SLITRK6 SMAD2 SMAD3 SMAD5 SMARCB1 SMARCD1 SMCO4 SMG5 SMG9 SMIM14 SMIM8 SMPD1 SMUG1 SMYD2 SMYD5 SNAI2 SNAP25 SNAPC1 SNCA SNN SNPH SNRNP40 SNUPN SNX10 SNX18 SNX8 SOBP SOCS2 SOCS5 SORBS1 SORT1 SOS1 SP3 SPAG5 SPAG7 SPATA2L SPC25 SPCS3 SPECC1 SPEG SPHK1 SPINK13 SPINK4 SPINK5 SPINT2 SPOCD1 SPR SPSB2 SPSB3 SPTBN1 SPTBN2 SPX SQLE SQOR SRD5A1 SRD5A3 SREK1IP1 SRGN SRM SRPK1 SRPX SRR SRSF3 SRSF5 SRSF9 SRXN1 SSBP2 SSR1 SSR3 SSU72 SSX2IP ST3GAL5 ST7 STAG1 STARD10 STAT6 STBD1 STEAP1 STING1 STK38L STMN3 STN1 STOML1 STON1 STRADB STRBP STRIP1 STRIP2 STX12 STX3 STX7 STXBP1 STYXL1 SUCLG2 SUCO SUMO3 SUPT7L SURF1 SURF4 SURF6 SUSD1 SUSD4 SUV39H2 SV2B SYNC SYNGR1 SYNGR3 SYNPO2 SYPL1 SYT11 SYT12 SYT13 SYTL2 SYTL5 TAB2 TACO1 TACSTD2 TAF8 TAFA2 TAGLN TARBP1 TAX1BP3 TBC1D1 TBC1D16 TBC1D19 TBC1D24 TBL1XR1 TBXT TC2N TCAIM TCEA2 TCEA3 TCEAL3 TCF25 TCFL5 TCHP TCN1 TCP11L1 TCTA TDG TDRD7 TDRKH TEAD2 TENT5A TES TESC TEX9 TFAP2C TFEB TFPI TFPI2 TFR2 TGFA TGFB1I1 TGFBR2 TGM2 TGOLN2 THAP1 THAP10 THBS1 THOC5 THY1 TIAM1 TIAM2 TIMELESS TIMM13 TIMMDC1 TIMP1 TIMP2 TIMP3 TIMP4 TKT TLCD1 TLCD3A TLCD4 TLE1 TLE2 TLE4 TLNRD1 TLR4 TM2D2 TM4SF1 TM7SF2 TMBIM6 TMC5 TMC6 TMCC1 TMCO1 TMED1 TMEFF1 TMEFF2 TMEM106B TMEM107 TMEM116 TMEM120A TMEM139 TMEM14A TMEM156 TMEM158 TMEM167A TMEM168 TMEM18 TMEM184C TMEM185B TMEM187 TMEM230 TMEM237 TMEM260 TMEM267 TMEM268 TMEM38B TMEM39B TMEM41A TMEM45A TMEM45B TMEM47 TMEM50B TMEM54 TMEM60 TMEM74 TMF1 TMT1A TMTC2 TMTC3 TMX4 TNC TNFAIP1 TNFAIP3 TNFAIP6 TNFRSF11A TNFRSF11B TNFRSF12A TNFRSF19 TNFRSF1A TNFRSF21 TNFSF9 TNNC1 TNNT1 TNS3 TOE1 TOM1L1 TOMM22 TOP1 TOP1MT TOP3A TOP3B TOR1A TOX2 TP53I3 TP53INP1 TPCN2 TPD52 TPM4 TPMT TPP1 TPPP TPR TPRG1L TPX2 TRAM1L1 TRANK1 TRIM14 TRIM15 TRIM2 TRIM26 TRIM29 TRIM36 TRIM37 TRIM38 TRIM41 TRIM45 TRIM47 TRIM59 TRIM6 TRIM66 TRIM69 TRIP13 TRIP6 TRMO TRMT1 TRMT1L TRMT5 TRMU TRNAU1AP TRPA1 TSC22D2 TSFM TSLP TSN TSPAN13 TSPAN2 TSPAN31 TSPAN33 TSPAN5 TSPAN8 TSPYL1 TSR1 TSTD2 TTC13 TTC19 TTC31 TTC39B TTLL4 TTLL7 TTPAL TUBA1A TUBB2A TUBB2B TUFT1 TUSC2 TWIST2 TXLNA TXNDC15 TXNDC16 TXNDC17 TXNIP TXNRD2 TYMS TYRO3 TYW3 UACA UBAC1 UBALD2 UBAP2L UBE2C UBE2E3 UBE2I UBE2L6 UBE2W UBL3 UBL5 UBTF UCHL1 UCN2 UCP2 UFC1 UFL1 UGCG UHRF1 ULBP2 ULK3 ULK4 UNC13A UNC13B UNC5B UNK UNKL UQCC2 USB1 USH1C USP12 USP16 USP31 USP33 USP36 USP46 USP5 USP53 USP8 USP9X UST UTRN VANGL1 VASH2 VCL VEGFC VEZT VGLL3 VIP VKORC1 VLDLR VPS13A VPS13C VPS25 VPS36 VPS72 VPS8 VSIR VWA5A WASF3 WASHC3 WBP2 WDFY1 WDR13 WDR4 WDR41 WDR45 WFDC1 WFS1 WIPF1 WIPI1 WIPI2 WSB1 WSB2 WWC3 WWP1 WWTR1 XBP1 XPNPEP3 XPOT XRCC4 YIPF1 YIPF5 YIPF6 YJU2 YPEL5 ZBED3 ZBED4 ZBTB1 ZBTB10 ZBTB18 ZBTB2 ZBTB24 ZBTB26 ZC3H8 ZC3HAV1 ZC3HAV1L ZCCHC8 ZDHHC11 ZDHHC20 ZDHHC23 ZEB2 ZFAND6 ZFP1 ZFP69 ZFP90 ZFYVE1 ZMAT3 ZMIZ2 ZMYM3 ZMYND8 ZNF124 ZNF165 ZNF184 ZNF185 ZNF20 ZNF22 ZNF239 ZNF260 ZNF264 ZNF266 ZNF30 ZNF311 ZNF32 ZNF33A ZNF346 ZNF35 ZNF365 ZNF385A ZNF398 ZNF420 ZNF423 ZNF45 ZNF462 ZNF469 ZNF473 ZNF488 ZNF496 ZNF511 ZNF518A ZNF532 ZNF559 ZNF585A ZNF614 ZNF639 ZNF678 ZNF689 ZNF706 ZNF711 ZNF804A ZNHIT1

Column: 1476-4598-7-70.nxml--Gene_symbol
Caption: Efficient and specific down-regulation of HDAC**1**  Examples of gene-expression changes in response to HDACi treatment or single class I HDAC enzyme depletionTranscriptionHDAC1HDAC2HDAC3JUNSMAD3RAF1MetabolismCTPSTYMSFUCASAT1Cell cycleCDKN1ACDC25BHRASLS3CCNB1CCND1CCND2CCNE1CCNG1ApoptosisFAIMBCL2L11CASP3CASP7CASP9FASCell signalingRASGRP2MYCMINATGFαRASGRP1CGAMiscellaneousKPNB1SERPINE1EDN1THBS1ADAM19PDK4ATP10D
Genes (36): ADAM19 ATP10D BCL2L11 CASP3 CASP7 CASP9 CCNB1 CCND1 CCND2 CCNE1 CCNG1 CDC25B CDKN1A CGA CTPS1 EDN1 FAIM FAS FUCA1 HDAC1 HDAC2 HDAC3 JUN KPNB1 MYC PDK4 PLAAT3 RAF1 RASGRP1 RASGRP2 RIOX2 SAT1 SERPINE1 SMAD3 THBS1 TYMS
